Gene lists read by software from the paper's tables and supplementary files (Rummagene). Names were converted to human gene symbols, whatever the organism studied; row order is not kept.

Genes (9): ACTA2, COL1A1, COL3A1, COL4A6, ELN, FBN1, HMBS, LAMB3, LAMC2
Column: ADHM-14-0-s002.docx-1-Target_gene

Paper: PMC12365623
